Paper: PMC8492875
Source: Rummagene, which extracts columns of genes from supplementary tables. Genes are given as human symbols even where the study used another organism, and not in the table's order.

Column: 12276_2021_672_MOESM1_ESM.docx-2-Transcription_factor
Caption: primers used for amplification of mouse and human DNA are shown in Supplementary Table **1**  Supplementary Information
Genes (10): BHLHE40, EP300, FOS, FOSL1, GATA1, GATA2, JUN, MAFK, MAX, TEAD4

Column: 12276_2021_672_MOESM1_ESM.docx-3-Transcription_factor
Caption: primers used for amplification of mouse and human DNA are shown in Supplementary Table **1**  Supplementary Information
Genes (9): FOS, FOXG1, GTF2F1, IRF3, MAFK, MNT, NFYA, SP1, USF1
